Source: Rummagene, which extracts columns of genes from supplementary tables. Genes are given as human symbols even where the study used another organism, and not in the table's order.

Genes (10): AHR, ARNT, CREB1, EGR1, ELK1, IRF1, IRF2, JUN, MAX, RUNX1
Column: pone.0117261.s014.docx-0-Transcription_factor
Caption: signaling as well as transcriptional regulation by cytokine-sensitive STATs, NF-κB and interferon-regulatory factors IRFs (**S4 Table**)  Gene annotation enrichment analysis of ERGs in human whole blood using DAVID (p<0.05).(DOCX)  Click here for additional data file

Genes (7): CCL20, CXCL10, IFIT2, IFIT3, IL12B, IL1A, IL6
Column: pone.0117261.s015.docx-0-ERGs; pone.0117261.s017.docx-0-ERGs
Caption: efficiently reversed by combined inhibition and to a large extent by inhibition of CD14 (**S5 Table**)  Top ten up-regulated ERGs (FC, FDR q-value < 0.05).(DOCX)  Click here for additional data file

Genes (97): ABCA1, ACOD1, ACOX1, ACSL5, ADPRH, AEN, ANXA5, ARFGAP3, ARRB1, ATG16L2, ATP13A3, ATP2B1, BTK, CBL, CCL20, CCL8, CCR2, CCRL2, CD44, CDCP1, CEBPB, CFB, CH25H, CHST7, CLEC10A, CLMN, COXFA4L3, CPNE2, CREB5, CTSH, DDX60L, DNTTIP1, DOT1L, EDN1, ELOVL7, EVI2B, F11R, FAM135A, FLT1, FMNL3, FNIP2, GABARAP, HBEGF, HLA-DMB, IFNGR1, IL1A, INSIG1, IRAK2, JAML, KIAA0513, KIAA0930, KIF13A, LCP2, LTA4H, MAP3K8, MITF, MOSPD2, MSANTD3, MSRB1, NAB2, NCR3LG1, NR4A3, NUP188, PFKFB3, PGD, PLXNB2, PPARG, PPM1K, PPP1R18, PRCP, PSMA6, PSTPIP1, PTPRJ, PYCARD, RAB3D, RHOU, RNF41, SERPINB2, SHTN1, SLC2A9, SLC43A3, SNX9, SOCS3, SPP1, STK38L, SULF2, SYK, TCAF2, TMEM71, TNFRSF10C, TNFRSF12A, TOR1B, TUBA1B, USP32, VSIR, WLS, ZFP36L2
Column: pone.0117261.s007.xlsx-IAE_-_I-Gene_Symbol
Caption: IAE-I gene list.(XLSX)  Click here for additional data file

Genes (1311): ABCA6, ABCF1, ABHD10, ABHD16A, ABL2, ABLIM3, ABTB2, ACAA2, ACACB, ACAP2, ACER3, ACP3, ACSL1, ACSS1, ACSS2, ACTB, ACTG1, ACVR1B, ADA, ADAM9, ADAMDEC1, ADAMTSL4, ADAP2, ADAR, ADGRE1, ADGRE3, ADORA2A, ADTRP, AGPS, AIM2, AIRIM, ALAS1, ALDH2, ALDH3A2, ALDH3B1, ALDH3B2, ALOX5, AMER1, AMPD2, ANKLE2, ANO5, AP1S2, AP1S3, AP2A1, AP3S2, AP5Z1, APAF1, APBA3, APBB1IP, APH1B, APOBR, APOL1, APOL2, APOL6, ARAP1, ARAP3, AREG, ARHGAP1, ARHGAP18, ARHGAP27, ARHGAP31, ARHGEF10L, ARID4A, ARID4B, ARID5A, ARL11, ARL15, ARRB2, ASAH1, ASMTL, ATG16L1, ATG4C, ATOSB, ATP11A, ATP2C1, ATP6V0A1, ATP6V0B, ATP6V0D1, ATP6V0E1, ATP6V1A, ATP6V1B2, ATP6V1H, ATP7A, ATRIP, ATRN, ATXN2, AZI2, B3GNT2, B3GNT5, B4GALT5, BAALC, BACC1, BACH1, BAG1, BASP1, BATF, BAZ1A, BCKDHA, BCL11A, BCL2A1, BCL2L14, BKGD, BLVRA, BLZF1, BMF, BRCA2, BRPF1, BST1, BST2, BTBD3, BTLA, C1RL, C1orf162, C21orf91, C2CD4B, C3, C5AR1, C5AR2, CALHM2, CALM1, CALM2, CALML4, CALR, CAMK1, CAMKK1, CAMSAP1, CAMSAP2, CAMTA2, CAP1, CAPNS1, CARD16, CARD19, CARD8, CASP1, CASP10, CASP4, CASP5, CASS4, CBFB, CCDC93, CCL18, CCL23, CCL3, CCL4, CCL4L1, CCM2, CCND2, CCNL1, CCR7, CCR8, CD101, CD14, CD151, CD163, CD180, CD1C, CD1D, CD274, CD300C, CD300LB, CD300LF, CD302, CD36, CD3G, CD40, CD40LG, CD48, CD59, CD63, CD82, CD86, CDA, CDC42EP2, CDK5R1, CDK9, CDKN1A, CEACAM3, CEPT1, CERK, CERS2, CES2, CFAP46, CFL2, CFLAR, CFP, CGAS, CHI3L1, CHMP5, CHST12, CHST15, CHUK, CIAO2A, CIDEB, CLEC4A, CLEC4E, CLEC7A, CLIC2, CLIC4, CMKLR1, CMPK2, CMTM1, CMTM3, CMTR1, CNBP, CNEP1R1, CNIH4, CNP, CNPPD1, CNPY3, COMMD9, COP1, COPS3, CORO1A, CORO1B, CORO1C, COTL1, COX17, COX5A, CPM, CPNE8, CPPED1, CPQ, CPVL, CPXM1, CREG1, CREM, CRIM1, CRK, CRLF2, CRLF3, CRTAP, CSF1R, CSF2RA, CSF3, CST3, CSTB, CTDSP1, CTDSP2, CTLA4, CTNNA1, CTNND1, CTSB, CTSD, CTSS, CTSZ, CTTNBP2NL, CUL4A, CXCL1, CXCL10, CXCL11, CXCL16, CXCL2, CXCL3, CXCL5, CXCL8, CXCR2, CYB5R2, CYB5R4, CYBB, CYBRD1, CYLD, CYP1B1, CYP27A1, CYRIA, CYRIB, CYTH4, DAGLB, DAPP1, DAZAP2, DBNL, DCAF15, DCUN1D3, DDX60, DEDD, DENND11, DENND3, DENND4A, DENND5A, DGAT2, DHRS7, DHRS9, DHX34, DHX57, DHX58, DIAPH1, DIO3, DLEC1, DNAAF1, DNAAF9, DNAH17, DNAJA1, DNAJB14, DNAJB6, DNAJB9, DNAJC3, DNASE1L1, DOCK2, DOCK4, DOCK5, DOCK8, DOK2, DOP1B, DPYSL2, DRAM1, DRC11L, DRC2, DTX3L, DUSP16, DUSP2, DUSP5, DUSP6, DUSP7, DYNLL1, DYNLT1, DYSF, ECHDC1, ECHS1, ECI2, EDEM3, EEIG2, EEPD1, EFHD2, EGR1, EIF1B, EIF2AK2, EIF2AK4, EIF4E, EIF4EBP2, ELMO2, EMILIN2, EML2, EMP1, ENC1, ENG, ENO1, ENO3, ENTPD1, EP300, EPSTI1, ERBIN, EREG, ETS2, ETV3, ETV7, EVI2A, EVI5, EXOSC9, EXT1, EZH2, F3, FAAH2, FADS1, FAM156A, FAM209A, FAM20C, FAM219B, FAM53C, FAM78A, FAR1, FAS, FASLG, FBN2, FBP1, FBXL5, FBXO30, FBXO34, FBXO45, FBXO6, FCN1, FEZ1, FFAR2, FGD2, FGL2, FH, FHL3, FHOD1, FKBP15, FKBP1A, FLOT2, FLT3, FMNL1, FNBP1, FNTB, FOS, FPGT, FPR1, FPR3, FRMD7, FRRS1, FSCN1, FUCA1, FUCA2, FXYD6, FYB1, G6PD, GADD45A, GADD45B, GAPDH, GAPT, GAPVD1, GASK1B, GATAD2A, GBGT1, GBP1, GBP2, GBP3, GBP4, GBP5, GBP7, GCA, GCH1, GCSAM, GEM, GIT1, GIT2, GJB2, GK, GK3, GLA, GLB1, GLIPR2, GLT1D1, GLUD1, GLUL, GM2A, GMIP, GMPS, GNAI2, GNAI3, GNB2, GNG2, GNG4, GNPAT, GOLIM4, GPBP1, GPR108, GPR137, GPR137B, GPR142, GPR155, GPR157, GPR162, GPR171, GPR183, GPR31, GPR84, GPRIN3, GRAMD1A, GRAMD4, GRK3, GRN, GSDME, GSK3A, GTF2B, GTPBP2, GUSB, GZF1, H3-3B, H3-5, H4C5, HACD4, HAL, HAPLN3, HAS1, HAVCR2, HCAR2, HCK, HCLS1, HDAC3, HECA, HEG1, HELZ2, HERC5, HERC6, HEXB, HEY1, HIF1A, HIGD1A, HIP1, HK1, HLA-DMA, HLA-DOB, HLA-DQB1, HMGCR, HMGN2, HNRNPC, HOMER3, HOXA1, HPS3, HPS5, HPSE, HS3ST3B1, HSBP1, HSD17B11, HSH2D, HSPA13, HSPA1A, HSPA1B, ICAM1, ICAM4, ICOS, ICOSLG, ID2, IDH1, IDO1, IDO2, IER3, IFFO1, IFI16, IFI30, IFI35, IFI44, IFI6, IFIH1, IFIT1, IFIT2, IFIT3, IFIT5, IFITM1, IFNG, IKBKE, IKZF3, IKZF4, IL10, IL10RB, IL13RA1, IL15, IL15RA, IL17RA, IL18, IL1B, IL1R2, IL1RAP, IL1RN, IL22, IL23A, IL27, IL2RA, IL32, IL36G, IL4I1, IMPA2, INHBA, IPMK, IRAG2, IRAK3, IRF1, IRF2, IRF4, IRF7, IRF9, ISG15, ISG20, ITGA3, ITGA5, ITGAM, ITGB2, ITPRID2, JAK2, JMJD1C, JPH3, KANK1, KBTBD2, KCNA3, KCNJ2, KCTD5, KCTD7, KDM2B, KDM3B, KDM6B, KIAA0040, KIAA0232, KLF13, KLF2, KLF3, KLF6, KLHL15, KLHL18, KLHL2, KLHL8, KMO, KMT5A, LACTB, LAMB3, LAP3, LAPTM4A, LAPTM5, LAT2, LBR, LENG9, LGALS2, LILRA1, LILRA2, LILRB2, LILRB3, LPCAT2, LPCAT3, LRATD2, LRCH1, LRP12, LRRC25, LRRC59, LRRFIP1, LRRK1, LRRK2, LSP1, LSS, LST1, LTA, LTBR, LY6E, LY86, LYN, LYPLA1, LYPLAL1, LYZ, MACROH2A1, MAGIX, MAMLD1, MANBA, MANSC1, MAP1LC3A, MAP2K3, MAP3K2, MAP3K20, MAP3K5, MAP4K4, MAP7D1, MAPK1, MAPK6, MAPKAPK3, MAST3, MASTL, MAT2A, MBD2, MBOAT7, MCEMP1, MCOLN1, MCOLN2, MCTP1, MCTS1, MEF2C, MEFV, MEGF9, MERTK, MFSD1, MFSD2A, MIA3, MICA, MICAL2, MICB, MICOS10, MID1IP1, MILR1, MIS18BP1, MKNK1, MLF2, MLH1, MLKL, MLX, MME, MMP10, MMP14, MMP19, MNDA, MNMIP1, MOB3A, MORC2, MOV10, MPC1, MPEG1, MPZL2, MPZL3, MREG, MRFAP1L1, MRPL17, MS4A6A, MSL1, MT1G, MT1M, MT1X, MT2A, MTA2, MTARC1, MTFR1L, MTHFD2, MTMR10, MTSS1, MX1, MX2, MXD1, MYADM, MYC, MYO15B, MYO1F, MYO1G, MYO9B, N4BP1, NAGA, NAGK, NAIP, NBEAL2, NBN, NCKAP1L, NCOR2, NDRG1, NDST1, NDUFA5, NDUFV2, NEDD4, NEK6, NET1, NFAM1, NFE2L3, NFKB2, NFKBIA, NFKBID, NFKBIZ, NIBAN1, NIBAN2, NINJ1, NIPSNAP3A, NKX2-2, NLN, NLRC4, NLRP12, NMI, NOD2, NOL12, NOL4L, NOP10, NOTCH1, NPC2, NPL, NQO2, NR4A1, NR4A2, NR5A2, NRIP3, NRP2, NRROS, NT5C3A, NUB1, NXF1, NXT2, OAS1, OAS2, OAS3, OASL, OGFRL1, OPTN, OR4D5, OR52K1, ORM1, OS9, OSBPL11, OSBPL2, OSM, OSTF1, OTUD6B, P2RX1, P2RX4, P2RY13, PADI2, PADI4, PAFAH2, PAGR1, PAK1, PALM2AKAP2, PANX1, PAPSS1, PAPSS2, PARP10, PARP11, PARP12, PARP14, PARP9, PARVG, PATL1, PCGF1, PCID2, PCMT1, PCNX1, PCNX4, PCTP, PCYOX1, PDE4DIP, PDK4, PDZD8, PECAM1, PELI1, PEX2, PFKFB4, PGAM1, PGAM4, PGAP1, PGGT1B, PGM2, PHACTR2, PHF11, PHF13, PHF19, PHF23, PHYHIP, PI4K2A, PI4K2B, PICALM, PIGS, PIK3AP1, PIK3C2B, PIM1, PIM2, PIM3, PIP4K2C, PITPNM1, PKN1, PLA2G4C, PLA2G7, PLAC8, PLAUR, PLBD1, PLCG2, PLD1, PLEC, PLEKHA1, PLEKHF1, PLEKHF2, PLEKHG7, PLEKHO1, PLIN3, PLK2, PLOD3, PLP2, PLPP1, PLPP3, PLPPR2, PLSCR1, PLXDC2, PLXNC1, PML, PNMA1, PNPLA6, PNPLA8, PNPT1, POLR1F, PPM1D, PPM1F, PPM1M, PPP1R10, PPP1R17, PPP1R3B, PPP4R2, PPT1, PRDM8, PRELID1, PREX1, PRG2, PRKACA, PRKCB, PRKCD, PRNP, PRPSAP2, PRR13, PSAP, PSD3, PSMA3, PSMB8, PSMC6, PSMD3, PSTPIP2, PTEN, PTGER4, PTGES, PTGS1, PTP4A2, PTPA, PTPN1, PTPN18, PTPN6, PTPN7, PTPRE, PTTG1IP, PXDC1, PXK, PXN, PYGL, QKI, QPCT, RAB10, RAB11FIP4, RAB21, RAB24, RAB28, RAB31, RAB5B, RAB5IF, RAB8B, RABGEF1, RALB, RALGAPA2, RAP2B, RAP2C, RAPGEF2, RAPH1, RASGRP4, RASSF1, RBBP6, RBKS, RBM17, RBM43, RBP7, RCBTB2, RCOR1, REC8, REEP3, REEP4, REL, RELB, RELT, REV3L, RFX5, RHOT1, RIGI, RILPL2, RIPK1, RIPK2, RLIM, RNASE6, RNF130, RNF135, RNF141, RNF144B, RNF166, RNF167, RNF19B, RNF2, RNF24, RNF7, RNLS, RPL15, RRP12, RSAD2, RTN1, RXRA, RYBP, S100A11, S100A6, S100A8, S100A9, S1PR1, S1PR3, S1PR4, SACM1L, SAMD9, SAMD9L, SAMSN1, SAMTOR, SASH3, SAT1, SAV1, SCAMP1, SCIMP, SCN1B, SCNM1, SCPEP1, SDHB, SDS, SEC23A, SEC24A, SEC61B, SECTM1, SELENOK, SELPLG, SEMA3A, SEMA4A, SEMA4C, SERINC3, SERP1, SERPINB1, SERPINB8, SERPINB9, SERTAD3, SETD3, SETD7, SF1, SFR1, SFXN3, SGPP1, SGPP2, SGTB, SH2B2, SH2D3A, SH3BP2, SHFL, SHKBP1, SIGLEC10, SIGLEC9, SIPA1L2, SIRPB1, SIRPB2, SKAP2, SLAMF1, SLAMF7, SLC11A1, SLC11A2, SLC15A3, SLC16A3, SLC16A6, SLC16A7, SLC19A1, SLC1A5, SLC25A11, SLC25A19, SLC25A24, SLC25A25, SLC25A40, SLC25A5, SLC2A1, SLC2A6, SLC31A1, SLC31A2, SLC35A1, SLC35A2, SLC35E1, SLC38A2, SLC38A9, SLC43A2, SLC5A3, SLC66A3, SLC71A1, SLC71A2, SLC7A11, SLC7A5, SLC7A7, SLC9A6, SLC9A8, SLC9D1, SLCO4A1, SLFN12L, SLFN5, SMAD1, SMAD7, SMCO4, SMG9, SMIM14, SMIM15, SMIM3, SMIM7, SMPDL3A, SMS, SNAP23, SNAPC1, SNAPC2, SNN, SNX10, SNX14, SNX17, SNX30, SOAT1, SOD2, SORD, SORT1, SP100, SP110, SP140, SPAG1, SPAG5, SPAG9, SPEN, SPHK1, SPIDR, SPINK1, SPN, SPOPL, SPRED1, SPSB1, SQLE, SQOR, SRA1, SRC, SRD5A3, SRSF9, SSTR3, STAP1, STARD10, STARD8, STAT1, STAT2, STAT4, STAT5A, STEAP4, STK40, STX10, STX11, STX12, STX17, STX4, STX6, STX7, STXBP2, SUMO2, SUN2, SURF6, SUSD1, SVIL, TAF4B, TAGAP, TALDO1, TAP1, TASL, TBC1D10A, TBC1D22B, TBC1D2B, TBC1D7, TBC1D9, TBC1D9B, TBCC, TBCE, TBK1, TBL2, TBXAS1, TCAF2, TCF4, TCIRG1, TDRD7, TENT5A, TESK2, TET3, TEX261, TFCP2, TFE3, TFEC, TGFBI, TGFBR1, TGOLN2, THBD, THEMIS2, THOC6, TIAM1, TICAM1, TIFA, TIMP2, TINF2, TIPARP, TIPE2, TK2, TKT, TLE3, TLE4, TLN1, TLR1, TLR10, TLR3, TLR6, TLR7, TM6SF1, TM9SF2, TMC8, TMCC3, TMEM106A, TMEM127, TMEM140, TMEM154, TMEM164, TMEM167A, TMEM167B, TMEM183A, TMEM185B, TMEM186, TMEM203, TMEM218, TMEM45B, TMEM62, TMEM63B, TMEM64, TMEM87B, TMEM9B, TMLHE, TMSB4X, TMT1A, TMUB2, TNFAIP2, TNFAIP6, TNFRSF18, TNFRSF1A, TNFRSF1B, TNFRSF4, TNFSF10, TNIP1, TOB1, TOLLIP, TOPORS, TOR1A, TOR1AIP1, TP53BP2, TPD52L2, TPI1, TPMT, TPRA1, TRAF2, TRAF3IP2, TRAF4, TRAFD1, TRAM2, TRAPPC11, TRIM14, TRIM21, TRIM22, TRIM25, TRIM26, TRIM36, TRIM38, TRIM5, TRIM56, TRIM69, TRIM8, TRIP10, TRMT6, TRPS1, TSC22D3, TSPAN11, TSPAN13, TSPAN16, TTC7A, TTYH3, TUBA1A, TUBA4A, TUBB, TUBB4B, TUBGCP2, TUBGCP3, TWF2, TXN, TXNDC12, TXNIP, TYMP, TYROBP, UBALD2, UBASH3B, UBE2E1, UBE2R2, UBL4A, UBQLN1, UBR4, UBTD2, UBXN2B, UPB1, UPP1, UQCRQ, USP12, USP18, USP22, USP3, USP4, UXS1, VAMP1, VAMP2, VAMP3, VAV1, VAV2, VCAN, VCL, VDR, VEGFA, VIM, VMP1, VNN2, WARS1, WAS, WDFY3, WDFY4, WDR20, WDR81, WDR82, WNT5B, XAF1, XBP1, XPO6, XRCC4, XRN1, YES1, YPEL5, YWHAH, ZBP1, ZBTB10, ZBTB7B, ZC3H12A, ZC3H12C, ZC3H12D, ZCCHC2, ZDHHC23, ZDHHC7, ZFAND5, ZFP36L1, ZMIZ1, ZNF101, ZNF106, ZNF134, ZNF267, ZNF316, ZNF385A, ZNF57, ZNF592, ZNF597, ZNF620, ZNF646, ZNF699, ZNF814, ZNF827, ZNFX1, ZYX
Column: pone.0117261.s009.xlsx-Additive-Gene_Symbol
Caption: Additive effect gene list.(XLSX)  Click here for additional data file

Genes (122): ACAT2, ADAM11, ADAM17, ADGRE2, ADM, AGPAT2, ALCAM, ANXA2R, APOL3, AQP9, ARHGAP30, ARHGAP9, ARL8B, ARPC1B, ATF3, ATG7, BCKDK, BTG3, C11orf52, C2CD2L, CASP7, CCL2, CCL3L1, CD33, CD38, CD69, CD80, CISH, CLEC5A, CMTM7, COLGALT1, CSRNP1, CYB5D1, DEDD2, DENND10, DNAJB4, DNAJB5, DOK1, EBI3, EIF4E1B, ELOVL1, FLI1, FNDC3B, GAS2L3, GPR35, GRAMD2B, GSR, GTPBP1, HELB, HIVEP2, HIVEP3, HUS1B, IFNB1, IL12A, IL12B, IL36R, IL6, IRF8, ITGB8, JAG1, JARID2, KCNE3, LAMP3, LASP1, LHFPL2, LONRF3, MACC1, MBD4, MINDY2, MSC, NARS1, NFKB1, NOCT, NUMB, OLR1, OTUD1, P2RX7, PDSS1, PIGV, PLOD1, PMAIP1, PPP4R1, PTX3, QSOX1, RAB3B, RASGRP3, REEP5, RGS1, RGS19, RIN2, RTP4, SDC4, SEC11A, SEC22C, SLC16A1, SLC20A1, SLC22A1, SLC37A2, SNX27, SOCS1, TBC1D10B, TBC1D30, TLR5, TNF, TNFAIP8, TNFSF15, TNIP3, TOM1, TRAF1, TRAF3, TREM1, TRIB1, TTYH2, UBE2L6, VPS35, VPS9D1, VSTM1, WTAP, ZBTB34, ZBTB43, ZC3HAV1, ZHX2
Column: pone.0117261.s008.xlsx-IAE_-_II-Gene_Symbol
Caption: IAE-II gene list.(XLSX)  Click here for additional data file

Paper: PMC4338229
